Paper: PMC10248822
Gene lists read by software from the paper's tables and supplementary files (Rummagene). Names were converted to human gene symbols, whatever the organism studied; row order is not kept.

Column: CTM2-13-e1301-s003.docx-2-Genes
Caption: sets and divided into healthy control (HC), T2DM, and DKD groups (Table 1 and **Supplementary Materials**)  Supporting Information  Click here for additional data file
Genes (217): ABHD16A, ABI3BP, ABRACL, ACAN, ACO1, ACTG2, ACTR2, ACTR3, ACY1, ADA2, ADGRG6, ADH1B, ADH4, ALB, ALDOA, ALDOB, ANXA1, APCS, APOC1, APOC3, APP, ARHGAP1, ARHGDIB, ATP6AP1, AXL, B3GNT8, B4GAT1, BLVRB, C1QC, C1S, C4A, C4B, CA1, CAP1, CAVIN2, CBLN4, CD300A, CD59, CD84, CDA, CDHR2, CFHR1, CFL1, CHRDL1, CLSTN1, CNN2, CNTN1, CNTN3, COL1A1, COL3A1, CP, CRELD1, CRHBP, CRKL, CRP, CSF1, CSPG4, CST3, CTSA, CTSH, CTSL, CTSS, CTSZ, DEFA1, DMKN, DSC2, DSC3, DUSP3, EGFR, EHD3, ENO1, EPHA4, F11, FABP4, FABP5, FBLN7, FCGR3A, FCMR, FERMT3, FGA, FGB, FGG, FGL1, FHL1, FLNA, FN1, GC, GGH, GKN1, GLIPR2, GM2A, GNPTG, GOLIM4, GP6, GPT, GSTP1, GUCA2A, H1-4, H2AJ, HBB, HEXA, HEXB, HMCN2, HP, HPSE, HSPA13, HSPA4, IDH1, IGDCC4, IGFBP7, INHBC, ITGA2, ITGA7, ITGAM, ITGB2, ITIH1, ITIH3, KRT2, KRT5, LAMA2, LBP, LCN2, LCP1, LECT2, LEP, LIMS1, MAN2A2, MAPRE2, MB, MET, MGP, MMP9, MPO, MRC1, MRC2, MSN, MYH9, MYL6, NCAN, NIBAN2, NOMO1, P4HB, PCDH18, PCK2, PCOLCE, PCSK1N, PDGFRB, PF4, PFN1, PGD, PGLS, PGLYRP1, PKHD1L1, PLG, PLXNB2, PPBP, PRDX1, PRDX2, PRDX6, PRG2, PRG4, PSMA6, PSMA8, PSMB5, PTK7, PTPN6, PTPRK, RAB11A, RAB1A, RAP1B, RELN, RNASE3, RNASE4, S100A8, S100A9, SAA1, SAA2, SBSN, SELENBP1, SERPINA11, SERPINA4, SERPINA5, SERPINA6, SERPINC1, SERPINE1, SH3BGRL, SHBG, SKAP2, SLURP1, SPP2, ST6GAL1, STX7, SVEP1, TAGLN2, TCN2, TEK, TFF1, THBS1, TKFC, TLN1, TMOD3, TMSB4X, TOR2A, TPM3, TPM4, TRHDE, TUBA4A, TUBA8, UBE2L3, VASP, VCAM1, VCAN, VCL, VMO1, VWF, ZNF511-PRAP1, ZYX
